Paper: PMC12390804 (part 2 of 2)
Gene lists read by software from the paper's tables and supplementary files (Rummagene). Names were converted to human gene symbols, whatever the organism studied; row order is not kept.

Column: DataSheet1.xlsx-S6-AASS_1
Genes (1367): ABCA1, ABCB5, ABCC3, ABCC5, ABCC9, ABCG1, ABHD12, ABHD15, ABHD3, ABI3, ABRACL, ACACB, ACOT11, ACOT13, ACOT4, ACOX2, ACP2, ACSF2, ACSL1, ACTBL2, ACTG2, ACY1, ADA2, ADAM10, ADAM28, ADAM8, ADAMDEC1, ADAP1, ADARB1, ADCY7, ADCY9, ADGRA3, ADGRE2, ADGRL2, ADGRL3, ADIRF, ADORA2B, ADORA3, ADPGK, ADTRP, AGAP3, AGPAT2, AGPAT3, AGRP, AGTRAP, AIF1, AKAP1, AKAP12, AKR1A1, AKR1B1, AKT3, ALDH3B1, ALK, ALOX15B, ALOX5, ALOX5AP, ALPL, ANGPTL1, ANKS6, AOAH, AP1B1, AP1G2, AP1S2, APBB1IP, APBB2, APEX2, APH1B, APOBEC3C, APOBEC3G, APOBR, APOC1, APOC2, APOC4, APOE, APOO, AQP9, ARB2A, ARHGAP22, ARHGAP25, ARHGAP30, ARHGAP42, ARHGAP45, ARHGAP5, ARHGAP9, ARHGDIB, ARHGEF17, ARHGEF25, ARHGEF37, ARID3A, ARL4C, ARPC3, ARRB1, ARRB2, ARRDC1, ARRDC5, ARSB, ASAH1, ASB16, ASCL2, ASIC4, ASNS, ASPHD1, ATF5, ATG7, ATL1, ATP1A2, ATP1B1, ATP2C1, ATP6AP1, ATP6V0B, ATP6V0C, ATP6V0D1, ATP6V0D2, ATP6V1A, ATP6V1B2, ATP6V1C1, ATP6V1F, ATXN3, AURKA, AVPR1A, B3GALNT2, B3GNT2, BAHCC1, BATF, BAX, BCAM, BCAP31, BCAT1, BCL2A1, BCL9, BCL9L, BEND7, BEST1, BID, BIN2, BLM, BLNK, BLOC1S2, BLTP3A, BMF, BMP2K, BMPR1A, BNIP3, BORA, BRI3, BRI3BP, BTK, C11orf96, C1QA, C1QB, C1QC, C1QTNF4, C1orf115, C1orf162, C2, C2CD2L, C3AR1, C3orf62, C3orf70, C5AR1, C5AR2, C7, CACNA1C, CACNA1H, CACNA2D4, CACNB1, CACNB2, CALD1, CALML3, CAMK2G, CAMSAP2, CAND2, CAPG, CAPZA1, CARD16, CARD9, CASP1, CASQ2, CATSPER1, CAV1, CBX6, CC2D2A, CCDC6, CCDC88A, CCDC88B, CCL18, CCL3L3, CCL7, CCN5, CCR1, CCR5, CCRL2, CCSAP, CD14, CD163, CD180, CD28, CD300A, CD300C, CD300LF, CD320, CD33, CD37, CD4, CD52, CD53, CD58, CD68, CD74, CD80, CD84, CDC42BPA, CDC42EP1, CDCA7L, CDCP1, CDH23, CDK14, CDKL5, CDKN2C, CEBPA, CEP70, CFL2, CHST11, CIAO2A, CIDEB, CIITA, CKLF, CKMT2, CLDN23, CLDN7, CLEC4A, CLEC5A, CLEC7A, CLIP4, CLN6, CLSTN2, CMTM3, CMTM7, CNDP2, CNEP1R1, CNIH3, CNN1, CNN3, CNOT12, CNPY3, COBLL1, COL14A1, COL18A1, COL4A5, COL4A6, COL6A2, COMMD8, COMMD9, COMT, CORO1A, CORO2A, CORO7, COTL1, COX7A1, COXFA4L3, CPS1, CPVL, CREBL2, CREG1, CRTAM, CRYL1, CSF1R, CSF2RA, CSK, CSRP1, CSRP2, CSTB, CTNNAL1, CTSA, CTSB, CTSD, CTSH, CTSL, CTSS, CTSV, CTSZ, CTTN, CX3CL1, CXADR, CXCL16, CXCR3, CXCR4, CXXC4, CYB561D2, CYB5R4, CYBA, CYBB, CYFIP1, CYP27A1, CYP27B1, CYP2S1, CYRIA, CYRIB, CYTH4, DAAM2, DACT3, DAPP1, DBI, DBN1, DCANP1, DCK, DCLK1, DCSTAMP, DDR2, DDX28, DEF6, DENND1C, DENND2B, DENND2D, DES, DESI1, DHDH, DHRS9, DIP2C, DLC1, DLG3, DLG5, DMD, DMPK, DMXL2, DNAAF11, DNAJB5, DNAJC5B, DNASE1L1, DNASE2, DNASE2B, DNMT1, DNPH1, DOCK2, DOCK8, DOK1, DOK3, DOP1B, DPEP2, DPP7, DPY19L2, DPYSL3, DRAM1, DRAM2, DSC2, DSE, DUSP10, EBF1, EDEM2, EDNRA, EFHD2, EFS, EFTUD2, EGFL8, EHD2, EIF4EBP1, ELAPOR2, EMILIN2, EMP3, EMX2, ENAH, ENTPD1, ENTR1, ENTREP1, EPAS1, EPB41L3, EPHA4, EPHB2, EPHX2, EPN2, ERO1A, ESAM, ETV5, F11R, FAABTP, FABP5, FAM107B, FAM110A, FAM184A, FAM20A, FAM20B, FAM241A, FAM78A, FANCE, FAR2, FBP1, FBXL7, FBXO16, FBXO32, FBXO41, FBXO6, FCER1G, FCGR2A, FCGR2C, FCGR3A, FCGRT, FCHO1, FCHO2, FCRLB, FERMT2, FERMT3, FGD1, FGD2, FGD3, FGF13, FGFR1, FGR, FHAD1, FHL5, FILIP1, FKBP15, FLNA, FLNC, FLVCR2, FMNL1, FMNL2, FNIP2, FRMD4B, FRY, FTH1, FTHL17, FTL, FUCA1, FUCA2, FUOM, FUT4, FXYD2, FYB1, FZD4, GAA, GAB3, GABRE, GAL3ST4, GALC, GALE, GALM, GALNS, GALNT15, GALNT16, GALNT17, GALNT6, GAREM1, GARNL3, GAS2L3, GATAD2B, GBA1, GCHFR, GCNT1, GGA1, GGA2, GGTLC1, GGTLC2, GINS1, GJA4, GJC1, GK, GK3, GLA, GLB1, GLMP, GLUL, GM2A, GMIP, GNA15, GNAI1, GNAZ, GNG12, GNGT2, GNL1, GNPDA1, GNPTAB, GNPTG, GNS, GPER1, GPNMB, GPR132, GPR137B, GPR20, GPR65, GPR84, GPRASP2, GPRIN3, GPSM3, GPX1, GRAMD1B, GRAMD4, GRB2, GRIN3B, GRINA, GRK3, GRK6, GSAP, GSDME, GSTO1, GTF2IRD2, GUCY1B1, GUSB, HAGHL, HAMP, HAVCR2, HCK, HCLS1, HCST, HDAC5, HEATR3, HEXA, HEXB, HEY2, HIP1R, HK2, HK3, HLA-DMA, HLA-DMB, HLA-DPA1, HLA-DPB1, HLA-DRA, HLA-DRB1, HLA-DRB4, HLA-E, HLA-G, HMGA1, HNMT, HOXA10, HOXA4, HOXA5, HOXA6, HOXA7, HOXA9, HOXC10, HOXC4, HOXC5, HOXC6, HOXC8, HOXC9, HOXD3, HOXD8, HPCAL1, HPS5, HPSE, HPSE2, HRC, HRK, HS3ST2, HSBP1L1, HSPA12A, HSPA6, HSPB2, HSPB6, HSPG2, HTR7, HTRA4, HVCN1, ICOSLG, IDH1, IFI30, IFNAR1, IFNAR2, IFNGR1, IFT54, IGF2BP3, IGF2R, IGFBP5, IGSF6, IKZF1, IL10RA, IL10RB, IL17RA, IL18, IL1RN, IL23A, IL2RG, IL4I1, INAFM1, INPP5D, IPO5, IQGAP2, IQGAP3, IRAG1, IRAK1, IRF8, ISCA2, ISM1, ITGA7, ITGAL, ITGAM, ITGAX, ITGB7, ITIH3, ITIH5, JAKMIP2, JAM3, JMY, JPH2, JPT1, KANK2, KATNAL1, KCNAB1, KCNAB2, KCNE3, KCNIP3, KCNJ5, KCNJ8, KCNK13, KCNK6, KCNN4, KCTD1, KCTD15, KCTD3, KHDRBS3, KIAA0408, KIAA0930, KIRREL1, KIZ, KLF12, KLHL23, KLHL29, KLHL6, KLK1, KMO, KRT31, KYNU, LACTB, LAIR1, LAMA5, LAMB2, LAMC1, LAMP2, LAPTM5, LARGE1, LCA5, LCK, LCP2, LDB3, LDHB, LDOC1, LGALS1, LGALS3, LGALS9, LGALS9C, LGALSL, LGI4, LGMN, LHFPL2, LHFPL6, LILRA2, LILRA3, LILRA4, LILRA5, LILRA6, LILRB1, LILRB2, LILRB3, LILRB4, LIMK1, LIMS2, LIPA, LITAF, LMOD1, LPAR5, LPCAT2, LPP, LPXN, LRCH2, LRIG3, LRMDA, LRP5, LRP6, LRRC10B, LRRC3, LRRC49, LRRC8A, LRRC8D, LSP1, LSR, LST1, LUC7L, LY75, LY86, LY96, LYN, LYSET, LYSMD1, M6PR, MACC1, MACROH2A1, MAD1L1, MAF, MAFB, MAGI2, MAGI3, MAN2B1, MANBA, MAP1B, MAP1LC3A, MAP3K14, MAP4K1, MAP7D3, MAPK13, MAPK4, MAPKAPK3, MARCHF9, MARCO, MATK, MBD4, MCAM, MCM5, MCOLN1, MCOLN2, MCOLN3, MCRIP2, MCUB, ME2, MEGF10, MEI1, MERTK, MFNG, MFSD1, MFSD2A, MGAT4A, MGME1, MICAL3, MICU3, MID2, MIOS, MIPOL1, MIS18BP1, MKNK1, MMD, MMP12, MMP7, MN1, MNMIP1, MOB2, MORC4, MPDU1, MPDZ, MPEG1, MPP1, MPRIP, MR1, MREG, MRTFB, MS4A4A, MS4A6A, MS4A7, MSH5, MSR1, MSRB3, MTARC2, MTCL3, MTFP1, MTFR2, MTMR14, MTSS1, MTSS2, MTURN, MTUS1, MUSTN1, MXRA7, MYBPC3, MYD88, MYH11, MYL9, MYLK, MYO1B, MYO1F, MYO1G, MYO7A, MYO9B, MYOM1, MYRIP, NAB1, NAGA, NAGK, NAGPA, NAGS, NAP1L3, NAP1L5, NAPSA, NAT1, NBEA, NBEAL1, NCEH1, NCF1, NCF2, NCF4, NCKAP1, NCKAP1L, NCSTN, NECAB3, NECAP2, NECTIN3, NECTIN4, NEFH, NFAM1, NFATC4, NFE2L3, NFIA, NFIB, NFIX, NFKBIE, NFYB, NICOL1, NID1, NINJ1, NINJ2, NIPAL4, NKTR, NLGN1, NLGN2, NLN, NLRC4, NLRP12, NOD2, NOP10, NOTCH3, NOVA1, NPC1, NPC2, NPFF, NPHP3, NPL, NR2F2, NRBF2, NRIP3, NRP2, NRROS, NTHL1, NTN1, NTRK2, NTRK3, NUDT1, NUP210, NUP62, NUPR1, OAS1, OAZ1, OBSL1, ODC1, OGFRL1, OLFML2A, OLR1, OPLAH, OPN3, OR51E2, ORMDL2, OSBPL11, OSCAR, OSR2, OSTF1, OTUD7B, OTULINL, P2RX1, P2RX4, P2RX7, P4HA1, PABPC5, PACC1, PACSIN3, PAG1, PALLD, PAQR5, PARD3, PARM1, PARP12, PARVA, PARVG, PAWR, PBX1, PBX4, PCDH18, PCDHB11, PCDHB12, PCDHB14, PCK2, PCP2, PCSK6, PDE1A, PDE1C, PDE3B, PDE4D, PDE6B, PDE6G, PDGFRB, PDLIM5, PDPN, PDS5B, PDZRN4, PEG10, PELI2, PFKFB4, PFKM, PGBD5, PGD, PGK1, PGM5, PHGDH, PI4K2A, PIK3AP1, PIK3CD, PIK3R6, PILRA, PITPNB, PITX1, PKD2L1, PLA2G15, PLA2G7, PLBD1, PLCB2, PLCB4, PLCE1, PLD3, PLEK2, PLEKHA4, PLEKHB2, PLEKHG3, PLEKHH2, PLEKHH3, PLEKHO2, PLIN2, PLPP1, PLPP4, PLXNA1, PLXNC1, PMFBP1, PNPLA3, PNPLA6, POLD1, POPDC1, PPARGC1B, PPFIA2, PPFIBP2, PPIF, PPP1R12A, PPP1R12B, PPT1, PRDM5, PRDX1, PREX1, PRICKLE2, PRKCD, PRKD1, PRKX, PRR5L, PRRT2, PRRX1, PRUNE2, PRXL2B, PSAP, PSD3, PSEN2, PSIP1, PTAFR, PTBP2, PTCRA, PTGS1, PTK2B, PTP4A3, PTPN13, PTPN14, PTPN18, PTPN22, PTPN6, PTPN7, PTPRC, PTPRG, PTPRJ, PTPRK, PTPRO, PTPRS, PWWP2B, PYCARD, PYDC1, PYGL, PYGM, PYGO1, QTGAL, RAB20, RAB32, RAB35, RAB42, RAB5C, RAB5IF, RAB7B, RAB8A, RAB9A, RAB9B, RAC2, RAD51AP1, RAI2, RALA, RAP2B, RAPGEF3, RASGRP2, RASL10A, RASL12, RASSF2, RASSF4, RASSF7, RASSF9, RBFOX2, RBM47, RBMS3, RBPMS, RBPMS2, RCAN3, RDH5, REEP1, RELT, RENBP, RFLNA, RGS10, RGS19, RHBDF2, RHOG, RILP, RIMKLB, RIN3, RINL, RIPK2, RIPK3, RMDN3, RNASE6, RNASEH2B, RNASET2, RNF13, RNF130, RNF135, RNF144B, RNF149, RNF180, RNFT1, ROCK2, RP2, RPS6KA1, RRAGD, RSPH3, RTN4R, RUBCNL, RUNX1T1, RUNX3, RYR2, RYR3, S100A11, S100A13, S1PR3, SACK1H, SALL2, SAMHD1, SASH3, SAT1, SAV1, SBDS, SBSPON, SCAMP2, SCARB1, SCD, SCIMP, SCIN, SCMH1, SCN4B, SCRG1, SDCBP, SDS, SDSL, SEC23B, SELENBP1, SELENOM, SELENOW, SELPLG, SEMA4C, SERPINA1, SETMAR, SFT2D1, SGCB, SGCE, SGK3, SGPL1, SH2B3, SH3BGRL3, SH3D19, SH3PXD2A, SH3TC1, SHOX2, SHTN1, SIGLEC1, SIGLEC14, SIGLEC7, SIGLEC9, SIRPA, SIRPB1, SIRPB2, SIRPG, SIVA1, SIX5, SLA, SLAMF6, SLAMF7, SLAMF8, SLC11A1, SLC11A2, SLC12A6, SLC12A9, SLC15A3, SLC16A10, SLC16A6, SLC16A9, SLC17A5, SLC17A9, SLC18B1, SLC19A1, SLC1A3, SLC20A2, SLC22A15, SLC25A19, SLC25A23, SLC25A27, SLC26A11, SLC28A3, SLC29A3, SLC2A1, SLC2A4RG, SLC2A6, SLC2A9, SLC31A1, SLC31A2, SLC33A2, SLC35F6, SLC36A1, SLC37A2, SLC37A4, SLC38A6, SLC38A7, SLC38A9, SLC39A11, SLC46A1, SLC47A1, SLC49A3, SLC49A4, SLC4A11, SLC67A1, SLC68A1, SLC6A12, SLC6A6, SLC7A7, SLC8B1, SLC9A7, SLCO2B1, SLIT3, SLMAP, SMAD9, SMARCA1, SMARCD3, SMCO4, SMIM10, SMPD4, SMPDL3A, SMS, SMTN, SNAI3, SNCG, SNN, SNTB1, SNTB2, SNX10, SNX20, SNX21, SNX8, SOAT1, SOBP, SORBS1, SORBS2, SOWAHD, SPARCL1, SPEG, SPI1, SPINT1, SPINT2, SPOP, SPRING1, SQOR, SRL, SRMS, SRPX, SSBP2, ST14, ST3GAL6, STAC2, STAC3, STAT5A, STEAP3, STK10, STON1, STXBP1, STXBP2, STXBP4, SULT1C2, SUN1, SUSD1, SUSD2, SYBU, SYK, SYNE2, SYNGR2, SYNM, SYNPO, SYNPO2, SYPL2, SYTL2, SYTL3, TACC2, TAF9B, TAGLN, TALDO1, TANC1, TASP1, TBC1D2, TBX15, TBXAS1, TCEAL7, TCF7L1, TCN2, TDP1, TDP2, TEAD1, TEAD3, TENT2, TENT5B, TET1, TFCP2L1, TFEC, TGFB1I1, TGFB3, TGFBR3, THEMIS2, THRA, TIAM1, TIFAB, TIGAR, TIPE2, TJP1, TLCD5, TLE5, TLR1, TLR2, TLR4, TLR7, TM2D2, TM4SF19, TM6SF1, TMBIM6, TMC6, TMEM102, TMEM106A, TMEM131L, TMEM176A, TMEM176B, TMEM200B, TMEM240, TMEM255A, TMEM26, TMEM266, TMEM268, TMEM35A, TMEM37, TMEM51, TMEM86A, TMEM8B, TMEM9B, TMOD1, TMSB10, TMSB15A, TMSB15B, TMT1B, TMTC1, TNFAIP2, TNFRSF21, TNFRSF9, TNFSF13, TNFSF13B, TNFSF15, TNNI2, TNNT3, TNS1, TNS2, TNS3, TOM1, TOR4A, TPI1, TPM1, TPM2, TPM3, TPMT, TPRA1, TPST2, TRAF3, TRAF3IP3, TRDN, TREM1, TREM2, TREML1, TRERF1, TRIM14, TRIM34, TRIM45, TRPC1, TRPM2, TRPV2, TRPV4, TSC22D1, TSPAN12, TSPAN14, TSPAN18, TSPO, TSPYL2, TTC7A, TTLL7, TTYH3, TUBA1C, TUBGCP2, TUSC1, TXNDC12, TYROBP, UAP1L1, UBASH3B, UBXN11, UCP2, UNC13D, UNC93B1, UPP1, UTP18, VAC14, VAMP8, VASN, VAV1, VAV3, VCL, VGLL3, VNN1, VOPP1, WAS, WASL, WDFY4, WDR11, WDR91, WFDC3, WFS1, WIPF1, YAP1, ZDHHC12, ZDHHC24, ZEB1, ZER1, ZFAND1, ZFHX3, ZFHX4, ZFP2, ZGLP1, ZHX3, ZNF185, ZNF385A, ZNF438, ZNF521, ZNF662, ZNF793, ZSCAN5A, ZSWIM5

Column: DataSheet1.xlsx-S6-ADAM8; DataSheet1.xlsx-S7-ADAM8
Genes (217): ADA2, ADGRE2, AKAP12, APBB1IP, APOBR, APOC1, APOE, AQP9, ARHGAP25, ARHGAP30, ARHGAP45, ARHGAP9, ARL4C, ARRB2, ASCL2, ASPHD1, BATF, BIN2, BLNK, BTK, C11orf96, C1QA, C1QB, C1QC, C2, C3orf70, CAPG, CCL18, CCL3L3, CCR1, CCR5, CD14, CD300A, CD37, CD52, CD53, CD68, CD74, CD84, CEBPA, CFL2, CORO1A, CORO7, COTL1, COXFA4L3, CPVL, CSF1R, CSTB, CTSB, CTSD, CTSS, CYBA, CYBB, CYTH4, DACT3, DAPP1, DCANP1, DCSTAMP, DENND2D, DES, DHRS9, DPEP2, EMILIN2, FABP5, FAM110A, FAM78A, FBP1, FBXO41, FCGR2A, FCGR2C, FCGR3A, FCHO1, FERMT3, FGD3, FGR, FLNC, FUCA1, FYB1, GALNT6, GM2A, GMIP, GPR65, GRK3, HAVCR2, HCLS1, HCST, HK3, HLA-DMA, HLA-DMB, HLA-DPA1, HLA-DPB1, HLA-DRA, HLA-DRB1, HLA-DRB4, HS3ST2, IFI30, IGSF6, IL10RA, IL1RN, IL2RG, IL4I1, INPP5D, IRF8, ITGAL, ITGAM, ITGAX, ITGB7, JPT1, KCNAB1, KCNJ5, KCNN4, KLHL6, LAIR1, LAPTM5, LCP2, LDOC1, LGALS9C, LGMN, LILRA4, LILRB1, LILRB2, LILRB3, LILRB4, LIPA, LST1, LY86, LYN, MAFB, MAPK13, MATK, MEI1, MFNG, MMP12, MMP7, MPEG1, MS4A4A, MS4A6A, MS4A7, MSR1, MYO1F, MYO1G, MYOM1, NCF1, NCF2, NCF4, NFAM1, NICOL1, NLRP12, NPL, P2RX7, PAQR5, PARM1, PDE6G, PLA2G15, PLA2G7, PLBD1, PLCB2, PLD3, PRXL2B, PTCRA, PTPN6, PTPRC, PYCARD, RAB42, RASL10A, RASL12, RBPMS2, REEP1, RHBDF2, RNASE6, SASH3, SBSPON, SCRG1, SIGLEC1, SLA, SLAMF7, SLAMF8, SLC15A3, SLC29A3, SLC31A2, SLC37A2, SLC67A1, SLC7A7, SLCO2B1, SMTN, SORBS1, SOWAHD, SPARCL1, SPI1, STAC3, STK10, SYK, SYNM, TBC1D2, TFEC, TIFAB, TIPE2, TLR1, TLR2, TLR7, TM4SF19, TMC6, TMEM176B, TMEM35A, TMEM51, TNFRSF21, TOR4A, TRAF3IP3, TREM1, TREM2, TRPM2, TYROBP, UCP2, VAMP8, VAV1, VAV3, VNN1

Column: DataSheet1.xlsx-S7-ADAM8_1
Genes (185): ADA2, ADGRE2, APBB1IP, APOC1, APOE, AQP9, ARHGAP25, ARHGAP30, ARHGAP45, ARHGAP9, ARL4C, ARRB2, BATF, BIN2, BLNK, BTK, C11orf96, C1QA, C1QB, C1QC, C2, C3orf70, CAPG, CCL18, CCR1, CCR5, CD14, CD300A, CD37, CD52, CD53, CD74, CD84, CEBPA, CFL2, CORO1A, CORO7, COTL1, COXFA4L3, CPVL, CSF1R, CSTB, CTSB, CTSD, CTSS, CYBA, CYBB, CYTH4, DAPP1, DENND2D, DES, DHRS9, DPEP2, EMILIN2, FABP5, FBP1, FCGR2A, FCGR2C, FERMT3, FGD3, FGR, FLNC, FUCA1, FYB1, GALNT6, GM2A, GMIP, GPR65, GRK3, HAVCR2, HCLS1, HCST, HK3, HLA-DMA, HLA-DMB, HLA-DPA1, HLA-DPB1, HLA-DRA, HLA-DRB4, HS3ST2, IGSF6, IL10RA, IL1RN, IL2RG, IL4I1, INPP5D, IRF8, ITGAL, ITGAM, ITGAX, JPT1, KCNAB1, KCNJ5, KCNN4, KLHL6, LAIR1, LAPTM5, LCP2, LDOC1, LGMN, LILRB1, LILRB2, LILRB3, LILRB4, LIPA, LST1, LY86, LYN, MAFB, MAPK13, MFNG, MMP12, MMP7, MPEG1, MS4A4A, MS4A6A, MS4A7, MSR1, MYO1F, MYO1G, MYOM1, NCF1, NCF2, NCF4, NFAM1, NICOL1, NPL, P2RX7, PAQR5, PARM1, PLA2G15, PLA2G7, PLBD1, PLCB2, PLD3, PTPN6, PTPRC, PYCARD, RAB42, RASL12, RBPMS2, REEP1, RHBDF2, RNASE6, SASH3, SCRG1, SIGLEC1, SLA, SLAMF7, SLAMF8, SLC15A3, SLC29A3, SLC31A2, SLC37A2, SLC67A1, SLC7A7, SLCO2B1, SMTN, SORBS1, SPARCL1, SPI1, STK10, SYK, SYNM, TBC1D2, TFEC, TIPE2, TLR1, TLR2, TLR7, TMC6, TMEM176B, TMEM35A, TMEM51, TNFRSF21, TRAF3IP3, TREM1, TREM2, TRPM2, TYROBP, UCP2, VAMP8, VAV1, VAV3, VNN1

Column: DataSheet1.xlsx-S7-ADAM8_2
Genes (201): ADA2, ADGRE2, AKAP12, APBB1IP, APOBR, APOC1, APOE, AQP9, ARHGAP25, ARHGAP30, ARHGAP45, ARHGAP9, ARL4C, ARRB2, BATF, BIN2, BLNK, BTK, C11orf96, C1QA, C1QB, C1QC, C2, C3orf70, CAPG, CCL18, CCL3L3, CCR1, CCR5, CD14, CD300A, CD37, CD52, CD53, CD68, CD74, CD84, CFL2, CORO1A, CORO7, COTL1, COXFA4L3, CPVL, CSF1R, CSTB, CTSB, CTSD, CTSS, CYBA, CYBB, CYTH4, DACT3, DAPP1, DENND2D, DES, DHRS9, DPEP2, EMILIN2, FABP5, FAM110A, FAM78A, FBP1, FBXO41, FCGR2A, FCGR3A, FCHO1, FERMT3, FGD3, FGR, FLNC, FUCA1, FYB1, GALNT6, GM2A, GMIP, GPR65, GRK3, HAVCR2, HCLS1, HCST, HK3, HLA-DMA, HLA-DMB, HLA-DPA1, HLA-DPB1, HLA-DRA, HLA-DRB1, HS3ST2, IFI30, IGSF6, IL10RA, IL1RN, IL2RG, IL4I1, INPP5D, IRF8, ITGAL, ITGAM, ITGAX, ITGB7, JPT1, KCNAB1, KCNJ5, KCNN4, KLHL6, LAIR1, LAPTM5, LCP2, LDOC1, LGALS9C, LGMN, LILRB1, LILRB2, LILRB3, LILRB4, LIPA, LST1, LY86, LYN, MAFB, MAPK13, MATK, MEI1, MFNG, MMP12, MMP7, MPEG1, MS4A4A, MS4A6A, MSR1, MYO1F, MYO1G, MYOM1, NCF1, NCF2, NCF4, NFAM1, NLRP12, NPL, P2RX7, PAQR5, PARM1, PDE6G, PLA2G15, PLA2G7, PLBD1, PLCB2, PLD3, PTPN6, PTPRC, PYCARD, RAB42, RASL12, RBPMS2, REEP1, RHBDF2, RNASE6, SASH3, SCRG1, SIGLEC1, SLA, SLAMF7, SLAMF8, SLC15A3, SLC29A3, SLC31A2, SLC37A2, SLC67A1, SLC7A7, SLCO2B1, SMTN, SORBS1, SPARCL1, SPI1, STAC3, STK10, SYK, SYNM, TBC1D2, TFEC, TIFAB, TIPE2, TLR1, TLR2, TLR7, TM4SF19, TMC6, TMEM176B, TMEM35A, TMEM51, TNFRSF21, TRAF3IP3, TREM1, TREM2, TRPM2, TYROBP, UCP2, VAMP8, VAV1, VAV3, VNN1

Column: DataSheet1.xlsx-S7-ADAM8_3
Genes (83): ADA2, ADGRE2, APBB1IP, ARHGAP30, ARHGAP45, ARHGAP9, C1QA, C2, C3orf70, CAPG, CCL3L3, CCR5, CD300A, CD37, CD68, CD74, CORO1A, CORO7, COTL1, CPVL, CSF1R, CSTB, CYBB, DACT3, DCANP1, DPEP2, FCGR2A, FERMT3, GALNT6, GPR65, HCLS1, HCST, HK3, HLA-DMA, HLA-DPA1, HLA-DRA, HLA-DRB4, IL10RA, IL2RG, IL4I1, INPP5D, ITGAL, ITGAM, ITGB7, LCP2, LDOC1, LGMN, LILRB2, LILRB3, LST1, LY86, MAPK13, MMP12, MPEG1, MS4A6A, MYO1F, MYO1G, NCF2, NCF4, PARM1, PLCB2, PLD3, PTPRC, RASL10A, RASL12, RBPMS2, SCRG1, SLC15A3, SLC67A1, SMTN, SORBS1, SPARCL1, SPI1, STAC3, STK10, TLR2, TMC6, TMEM35A, TREM2, TRPM2, TYROBP, UCP2, VAMP8

Column: DataSheet1.xlsx-S7-ADAM8_4
Genes (75): ADA2, ADGRE2, APBB1IP, ARHGAP30, ARHGAP45, ARHGAP9, C1QA, C2, C3orf70, CAPG, CCR5, CD300A, CD37, CD74, CORO1A, CORO7, COTL1, CPVL, CSF1R, CSTB, CYBB, DPEP2, FCGR2A, FERMT3, GALNT6, GPR65, HCLS1, HCST, HK3, HLA-DMA, HLA-DPA1, HLA-DRA, IL10RA, IL2RG, IL4I1, INPP5D, ITGAL, ITGAM, LCP2, LDOC1, LGMN, LILRB2, LILRB3, LST1, LY86, MAPK13, MMP12, MPEG1, MS4A6A, MYO1F, MYO1G, NCF2, NCF4, PARM1, PLCB2, PLD3, PTPRC, RASL12, RBPMS2, SCRG1, SLC15A3, SLC67A1, SMTN, SORBS1, SPARCL1, SPI1, STK10, TLR2, TMC6, TMEM35A, TREM2, TRPM2, TYROBP, UCP2, VAMP8

Column: DataSheet1.xlsx-S8-node_name
Genes (8): C1QA, CSF1R, CYBB, HLA-DRA, ITGAM, LCP2, PTPRC, TYROBP

Column: DataSheet1.xlsx-S9-TYROBP
Genes (5): C1QA, CSF1R, HLA-DRA, LCP2, PTPRC

Column: DataSheet1.xlsx-S9-CSF1R
Genes (5): C1QA, ITGAM, LCP2, PTPRC, TYROBP
